Gene lists read by software from the paper's tables and supplementary files (Rummagene). Names were converted to human gene symbols, whatever the organism studied; row order is not kept.

Genes (16): ALOX5, ARID2, CEP126, CSDC2, EVI5, FANCC, GAPDH, ITSN2, KIAA1958, PDE4D, RPL37, SUN1, TPM1, TTC34, ZNF385B, ZNF76
Column: fgene-10-00778.nxml--Name
Caption: changes in these gene expression after transfecting miR-373 for 48 h. As shown in **Table 5**  The identified genes affected by miR-373RPL37Atnni3KATNAL2DOCK8COL23A1TNNT2GPR75ASB3ATP5G3IVNS1ABPWASH3PARMC9BAIAP2L1CRYABNBASGALNT9TMOD2mapk6Ybx1rpl13ralgps2ITGB3BPRHBDL2PRMT8COX11P1DNAH14HEATR1R3HCC1LTMEM99ENKURWIPF1SPTSSBLGR4LTBP1LRCH3

Genes (6): CEP126, EVI5, FANCC, RPL37, TPM1, TTC34
Column: fgene-10-00778.nxml--Located_gene

Genes (27): ARMC9, ASB3, ATP5MC3, BAIAP2L1, COL23A1, CRYAB, DNAH14, DOCK8, ENKUR, GALNT9, GPR75, HEATR1, ITGB3BP, IVNS1ABP, KATNAL2, LGR4, LRCH3, LTBP1, NBAS, PRMT8, R3HCC1L, RHBDL2, RPL37A, SPTSSB, TMOD2, TNNT2, WIPF1
Column: fgene-10-00778.nxml--Gene_name

Paper: PMC6751328
